Paper: PMC13376213
Source: Rummagene, which extracts columns of genes from supplementary tables. Genes are given as human symbols even where the study used another organism, and not in the table's order.

Column: 41467_2026_73047_MOESM13_ESM.xlsx-Fig_5L-Unnamed_12
Genes (15): BCOR CEP78 BBX RNF10 NCAPH EYA4 CHCHD6 TNK2 HIF1A USP54 CRAMP1 EIF4G2 ZNF318 CEP192 TAX1BP1
